Gene lists read by software from the paper's tables and supplementary files (Rummagene). Names were converted to human gene symbols, whatever the organism studied; row order is not kept.

Genes (5): AKT1 GAPDH LAIR1 SRC SYK
Column: CPT-117-1313-s001.docx-1-GeneID

Paper: PMC11993291
